Paper: PMC9097697
Gene lists read by software from the paper's tables and supplementary files (Rummagene). Names were converted to human gene symbols, whatever the organism studied; row order is not kept.

Column: main.nxml--ID
Caption: (ORX + Enza II) tumors compared to the Enza-responsive tumors (ORX + Enza I) (**Table 1**)  Significantly changed androgen receptor regulated genes in the enzalutamide treated VCaP tumorsTNFAIP3KLK3MAP1BLOXSTEAP4NR3C2ELL2FKBP5ANXA2PFKFB2SLC45A3RASD1MBOAT2TMPRSS2ABHD2ZBTB16NFKBIABMPR1BLDLRSPOCK1PMEPA1DNAJB1SLC2A3ATP1A1SOCS2ACSL3C1orf21ALDH1A3TUBA3DPIK3AP1GLI3NOV
Genes (31): ABHD2, ACSL3, ALDH1A3, ANXA2, ATP1A1, BMPR1B, C1orf21, DNAJB1, ELL2, FKBP5, GLI3, KLK3, LDLR, LOX, MAP1B, MBOAT2, NFKBIA, NR3C2, PFKFB2, PIK3AP1, PMEPA1, RASD1, SLC2A3, SLC45A3, SOCS2, SPOCK1, STEAP4, TMPRSS2, TNFAIP3, TUBA3D, ZBTB16

Column: mmc1.xlsx-Sheet1-Table_S1_Significantly_upregulated_and_downregulated_genes_in_the_enzalutamide_treated_VCaP_tumors_Related_to_Figure_5A
Caption: genes were upregulated in ORX + Enza II, and 62 genes were downregulated (see **Table S1**)  Table S1 Significantly upregulated and downregulated genes (RNA-seq) in the enzalutamide treated VCaP tumors, Related to STAR Methods
Genes (218): AASS, ABHD2, ACSL1, ACSL3, ADM, ADRA2A, ADRB2, AFF3, AGT, AKAP12, ALDH1A3, ANXA2, AP1S3, ARHGAP28, ARSL, ASTN2, ATP1A1, ATP1B1, ATP2B4, B2M, BAMBI, BHLHE40, BHLHE41, BIRC3, BMP2, BMPR1B, BTG1, C1orf21, CA4, CAPN2, CCDC69, CCL2, CDHR3, CDKN1A, CEP126, CERK, CFB, CPEB4, CREB5, CSF1, CSRP2, CX3CL1, CXCL1, CXCL10, CXCL8, CYP1B1, CYP4F8, DNAJB1, DUSP1, DUSP10, DYNC1I1, EGF, ELL2, EMILIN3, EPAS1, EPHA4, EVA1C, F3, FAM107A, FAM149A, FASN, FKBP5, FLRT1, FOLH1, FOS, FOXJ1, FSTL4, GDF11, GHR, GHRHR, GPC3, GREM1, HK2, HLA-A, HLA-B, HMGCS2, HSPA6, HSPB1, ICAM1, ID1, IGFBP3, IL18R1, IL32, INSIG1, IRAK3, IRF1, ITGA5, KCNC2, KCNS3, KIF5C, KLF4, KLHL5, KLK3, LBH, LCOR, LDHA, LDLR, LGI1, LIMS1, LOX, LTB, MAGEH1, MAP1B, MAP3K8, MBNL2, MBOAT2, MERTK, MMP10, MYBPC1, MYO1E, NEFH, NFATC1, NFATC2, NFKBIA, NIBAN1, NPHS1, NPR1, NPR3, NPTX2, NPY, NPY4R, NR3C2, NRN1, NTN4, NUCB2, OPTN, OR51E1, OR51E2, P4HA1, PARP14, PDZD2, PECAM1, PFKFB2, PFKFB3, PFKFB4, PHGR1, PIGR, PIK3AP1, PLAAT4, PLOD2, PMEPA1, PPFIA4, PPP1R15A, PRR15L, PTGER4, PTP4A1, RASD1, RBM24, RDH11, RELB, RELN, RGS2, RND3, SCG2, SCNN1A, SCNN1G, SCUBE2, SDC1, SDC2, SEC24D, SEMA3C, SESN3, SFMBT2, SHISA2, SHISA3, SIGLEC11, SIGLEC16, SIPA1L2, SLC16A3, SLC1A1, SLC22A3, SLC26A4, SLC2A3, SLC31A2, SLC45A3, SLC4A7, SLC7A11, SLC7A14, SLCO2A1, SNPH, SNX22, SOCS2, SPOCK1, ST3GAL6, STEAP1, STEAP1B, STEAP2, STEAP4, STUM, STYK1, SULT1C4, SYTL4, TBC1D1, TCAF2, TENT5A, TFPI, THBS1, THSD7A, TIFA, TLE1, TLE4, TLR3, TMEFF2, TMEM178A, TMPRSS2, TNFAIP2, TNFAIP3, TNS1, TPPP, TSKU, TUBA3D, USH1C, USP51, VEGFA, VLDLR, WLS, ZBTB16, ZP2

Column: mmc1.xlsx-Sheet1-Unnamed_6
Genes (53): ADAMTS3, ARHGDIG, ASIC1, BCAS1, C1QTNF6, CACNA2D1, CCDC78, COL26A1, COL27A1, CYB561A3, DENND2A, DIRAS2, DNPH1, DOC2A, DPP4, DSC3, EFNB2, EML6, EPHB4, ESRRG, FGD3, GALNT12, GDPD1, GLI3, H2AJ, HSPG2, ID1, KLK14, LPCAT4, LTBP4, MAML2, MCC, MCCC2, MTARC2, MYO15B, NID2, NRCAM, NTM, OLFM4, PDIA2, PGCKA1, PITPNM2, PLEKHN1, PLIN5, PYROXD2, RNF125, SLC24A2, SSTR5, TBKBP1, TFF1, TPM2, TRPM8, TXLNB
